Gene lists read by software from the paper's tables and supplementary files (Rummagene). Names were converted to human gene symbols, whatever the organism studied; row order is not kept.

Genes (5): CCR7, CXCR2, KCNK15, KCTD16, SLC34A1
Column: oncotarget-09-30253.nxml--Gene
Caption: used ExPASy (http://web.expasy.org/protparam/) to calculate the Grand average of hydropathicity (GRAVY) for CCR7, CXCR2, KCNK1**5**  GRAVY list of CCR7, CXCR2, KCNK15, SLC34A1, KCTD16CCR7CXCR2KCNK15SLC34A1KCTD16

Genes (39): ABCC6, AMPD1, APOBEC4, B3GNT6, BLNK, CLCN1, CLEC7A, COL24A1, ENTHD1, GARIN1B, GIP, GKN2, GPR65, GRM3, HOXA11, HOXB13, HOXD1, HTR3B, KCTD16, KRT73, KRT85, KRTAP21-1, LECT2, LMO3, MCF2, MESP1, NRL, POPDC3, POU2F3, RGS8, SFRP2, SIX2, SLC7A10, SPATA4, STAC, SUCNR1, TGM6, TNMD, TSGA13
Column: oncotarget-09-30253-s006.xls-geneset1-TF-miRNA-net-NRL
Caption: up regulated gene nodes from b and d overlap, 4miRNAs and 6 TFs. The **Supplementary Table 5**

Genes (22): ABCG8, B3GNT6, BMX, COL24A1, GARIN1B, GFI1, HTR4, INSL5, ITGBL1, KHDRBS2, KRT73, NEUROD6, NHLH2, PCSK1, PPP1R17, SLC30A8, SLC34A1, SLC7A10, SMAD9, STAC, TAFA1, TMPRSS15
Column: oncotarget-09-30253-s006.xls-geneset2-TF-miRNA-net-GFI1
Caption: up regulated gene nodes from b and d overlap, 4miRNAs and 6 TFs. The **Supplementary Table 5**

Genes (85): AMBP, AMPD1, ANXA13, AOC1, APOBEC4, ATP6V0A4, AZGP1, B3GAT2, B3GNT6, BCL2L15, BLNK, CALHM6, CCR7, CD226, CD5L, CDH26, CES4A, CHRM4, CHST4, CIDEC, CIMAP3, CLCN1, CLEC4D, COL24A1, COLEC10, CXCR2, CYP27B1, DBX1, DEPDC1, EFCAB10, ENTHD1, EPPIN, FOXJ1, FUT2, GARIN1B, GIPC3, GJB2, GP6, GPR27, GPR65, GRM3, HOXA11, HOXC10, HOXD1, HOXD12, HTR6, KCNV2, KCTD16, KEL, KRT85, LRRN4, LTB4R, LY9, MEI1, MUC1, MUC16, NRL, ONECUT3, PKHD1L1, PNCK, PODXL2, POPDC3, POU2F3, PPEF2, RGS8, RGS9BP, RIMBP2, RLN1, S100G, SEC14L4, SEMA3D, SIT1, SPATA4, SPIB, SPRR1B, STAC, SUCNR1, TFEC, TGM6, TMC2, TMT1B, TNMD, TRH, TYROBP, UBQLN3
Column: oncotarget-09-30253-s004.xls-logFCc_d-Gene
Caption: and d, as well as DEGs in geneset 1 and 2, were listed in **Supplementary Table 3**

Paper: PMC6084392
